Gene lists read by software from the paper's tables and supplementary files (Rummagene). Names were converted to human gene symbols, whatever the organism studied; row order is not kept.

Genes (6): ASNS, ATP8A1, IDO1, PLA2G1B, SLC1A1, TGM2
Column: 12967_2016_Article_960.nxml--Description
Caption: a Combined irbesartan/losartan drug mechanism of action molecular model holding **4**  Metabolite-enzyme links as identified in the DKD molecular model and description of assigned reactions and transport functionEnzymeNOS2, NOS3ASNSSLC1A1TGM2NOS1, NOS2, NOS3PLA2G1BATP8A1ATP10APLSCR1IDO1

Paper: PMC4932762
